Paper: PMC10030784 (part 3 of 8)
Gene lists read by software from the paper's tables and supplementary files (Rummagene). Names were converted to human gene symbols, whatever the organism studied; row order is not kept.

Column: 41598_2023_31797_MOESM13_ESM.xls-Table_S12-Unnamed_5
Caption: from SLC8A2, which were targeted to 3710 miR targets (Supplementary Fig. S4, Supplementary Table **S12**)  Supplementary Table S12
Genes (485): SLC22A5, CYP24A1, KCTD8, TBPL1, DOLPP1, NRXN3, USP45, SUCLG2, PGP, FGF20, TRAF3IP2, LCLAT1, LMBR1L, IDH1, PICALM, FAM81A, PCLAF, NKAIN2, CYRIA, MBNL3, VPS26B, SIX1, KCNA4, TIA1, B4GALT6, MYBL2, NHLH2, TRPM7, SLC29A3, YPEL2, RALGDS, SLC6A9, PRDM1, SOCS3, THAP12, DESI2, FOXG1, FAM91A1, BNC1, GLUD1, EFR3A, SURF4, RTN4R, CYYR1, NR4A2, ZNRF1, TCIM, LRRC8D, RNF157, DNAJC25-GNG10, TVP23B, DLGAP1, NAALADL2, E2F7, STX2, NEFM, YWHAZ, SLC35F1, ARL6IP6, VKORC1L1, UBAC1, CHL1, PTPN13, DLL4, YOD1, ADRA1D, NRBP1, ACTN1, HMGB3, RANBP9, JAK1, OXR1, REV1, LRFN2, SH2B3, PCGF5, FOSL2, IP6K3, SNX16, TMEM170B, MICOS10, GOLGA1, SNX10, IRX4, SCYL3, NAGPA, CNTN4, CELF4, HLF, TASP1, PGM3, CAMK2D, EVX2, HEPHL1, MOV10, TMCC1, PARP16, YPEL5, ABL1, GLDC, NRBF2, INSIG2, CALU, LHX8, ZDHHC21, MTDH, SEC61A2, MSANTD4, MAP3K5, DDAH1, TNRC6A, SLC5A11, ADAM9, RAB22A, CAPN5, GRIA2, DCBLD1, PCDH20, AMOTL2, ARID4A, IER5, FAM43A, SDAD1, GJA1, GALNT7, TENT2, VIP, MMD, ATL2, JAKMIP2, LSM14B, GMNC, SMIM14, BRD10, GOLGA4, CCDC178, CEP76, ABHD6, KLF10, COL9A3, TRO, GALNT1, TWF1, SEC23A, TMEM87A, TTPA, EPC1, EPB41, RNF122, GALR1, FUCA1, CPNE8, UBE2D3, DBF4, TAF4B, RUBCNL, CTHRC1, ITSN1, TCF7, DGKZ, FAP, SNAPIN, MAN1A2, BECN1, SLC25A34, SSR3, VCF1, SLC41A2, RAP1B, GNG10, ANKS4B, MAB21L1, POP1, POLR3G, RAB27B, SEC22C, TUSC3, TMTC3, TBC1D10B, SLC7A10, RAB15, TMEM229A, DIP2B, SH3RF1, MBTPS2, ZPBP2, ACTR3C, SLC35B4, RUNDC3B, TMEM106B, FRZB, REEP3, ZFC3H1, HOXA1, COL25A1, ACVR1, GATM, RASD1, FAM110B, CDCA7, LRMDA, UBE2I, PHACTR2, PSEN2, UBE2V2, UCP3, CFDP1, PPP3CA, ERG, CHST2, NECTIN3, DNAJC25, VAT1L, RWDD4, CCDC148, GNPDA1, NECAP1, CBX3, GFPT2, NEUROD6, PIGX, FOXD1, RPRD1A, AP2A1, GCLC, YBX1, SOCS6, WDR82, NDEL1, SMAP1, MAML1, SCN1A, WWP1, GTF2H1, BTBD10, MFSD11, GATA5, FOXB1, ARL4A, USP48, B3GNT5, LIN7C, CAMK2N2, NKX2-2, CSAD, BEND7, ARL15, HLX, MKRN3, MEX3B, RAB7A, SCN9A, ADAM12, OMG, PPIL3, CA10, TXNDC5, CHST1, FKBP3, PHETA2, MAP3K12, EXTL2, RASA1, IL1RAPL2, RABGAP1L, KMT2C, PGM1, RUNX2, LYN, RASEF, HOXB8, CCNY, ING5, SEMA3A, DEXI, LIN28B, GSKIP, SEMA6B, GALNT3, METAP2, ORC2, CCDC117, PDCD10, ANKRA2, EAF1, ANKRD17, VOPP1, R3HDM1, PGCKA1, UBE2J1, ZNF280B, ELOVL5, DLGAP2, CBX2, SLC35D3, CYB561, ESCO1, ATG5, ADRA2A, PDSS1, ELAVL2, RFTN2, SOCS1, CCNT2, DOCK7, ITGA6, TENT5A, PFN2, RTCB, VIM, TTC39A, CAMK2N1, PIP4K2A, SLC35A5, MZT1, YTHDC1, GNAO1, PIGA, SYNGR3, CCNE2, BCOR, P4HA2, JPH4, ERLIN1, TMEM181, ITGA4, HOXA11, LHX5, TRIM23, RAD23B, EDEM3, LRRC17, PBRM1, GNA13, JDP2, LGI1, MIGA2, ZFAND5, EDNRA, CALCR, AP3S1, TMEM121, PTP4A1, MSANTD3-TMEFF1, ADAM19, INO80D, OVOL1, PPTC7, FAM133A, JARID2, RAB38, GRAMD2A, ZBTB18, SETD3, ZNF200, PPP1R14C, ATF1, RCBTB1, CUL2, TRAPPC14, AKAP10, PRPF40A, PON2, LARGE1, POLE3, ELMOD2, ZBTB11, STRIP1, PPID, SPHKAP, FBXL14, ATOSA, DNAJC13, RARG, UBE3C, CALB2, ADO, TMED2, RRAD, HTRA3, P4HA1, SLC35F4, ABI3BP, SMAD1, RNF34, EED, MICAL1, SOX4, EPC2, BCL2L11, RFX2, CYSLTR1, GPR150, FANCF, CFL2, SIX4, DNMT3A, SEPTIN7, CPOX, PDE5A, RAPGEF4, USP2, RHEBL1, SHOC2, ASB3, ZNF382, PDE7A, SNAI1, CELF3, RAP2B, AZIN1, MIA3, GPR75-ASB3, VAPA, UBE2F, PIP4K2B, STAC, ACTC1, LYSMD3, DRC9, TFDP1, ATP8A1, ARF4, SOX9, C9orf72, DDIT4, TTLL7, KXD1, KLF11, UBE2D2, FXR1, RARB, CCDC71L, TMEFF1, SCAF4, FAM13C, CDC37L1, CARS1, CACHD1, SRSF7, GABRA5, NEUROD1, RNF220, PSMD7, CSNK1A1, RAB8A, MINPP1, ITGA8, CARF, PI4K2B, GLUD2, CAPZA1, COL13A1, CCNK, HIVEP1, RFX6, SKP2, MBOAT1, GLCCI1, NUS1, GRB10, PDCL, ZNF521, ZNF711, RAB32, RAB4B, DOC2A, TEPSIN, STK39, TEX2, FBXO45, LIN28A, WDR44, GNAI2, ZNF608, PAAF1, CHD1, GABRB1, PEX5L, KDM3A, EPG5, KLHL20, ELAVL4, CCDC43, CAT

Column: 41598_2023_31797_MOESM13_ESM.xls-Table_S12-Unnamed_6
Caption: from SLC8A2, which were targeted to 3710 miR targets (Supplementary Fig. S4, Supplementary Table **S12**)  Supplementary Table S12
Genes (576): CDR2L, PCDHGB4, CEMIP2, ABCA3, MAML1, PTPN22, LPIN2, FTL, UBXN7, LHFPL6, ARHGAP12, ZIC3, PRKAB1, HS3ST5, CDK13, ETF1, AP2M1, EEF1AKMT3, CELF1, KLHL2, RAB8A, FOXP4, NKX6-3, B3GNT2, GEMIN6, SH3GL2, TM9SF3, CCDC117, AOX1, TENM1, DLGAP3, ANKRD28, PAPPA, SUPT16H, MPHOSPH9, AKAP9, ARHGEF2, SLC6A6, FBXL20, DCP1A, LUZP1, PCDHGA4, ENTPD7, ZNF462, IDH1, TBPL1, GRID2, PPP2R2D, FOXQ1, MTCL3, HSPA13, AZIN1, TGIF2, CETN3, NRIP3, PCDHGA2, ZBTB5, SREK1, LETMD1, ELAVL1, GPR173, UBE2K, NCAM2, STIMATE, ERLIN1, RWDD2A, ODC1, MINK1, TAGLN2, MAML3, IP6K1, SLC35F5, SECISBP2L, POU6F2, PDE8B, CDC42, DDX3Y, PRDM6, PLCL2, PTPRZ1, SP3, NCKIPSD, RNF44, SNX17, PDE6D, PAX7, TRAM2, FOSL2, MED12L, BBOF1, CELF4, FGF1, VAPB, LHX9, KLHDC10, MACO1, AQP1, VAMP2, AGRP, CHCHD6, SCOC, PAN3, ANGPTL4, OTX1, SESN1, GLI3, CPNE3, PCDHGB3, CAMKK2, SOX4, TMEM64, CERS2, ANKRD46, KCTD15, FOXG1, MLLT3, NPTXR, MLXIP, RBM23, SNRK, THUMPD3, KCND3, PITPNM2, ARPP21, DLG5, RFC1, SLC50A1, GDNF, COL8A1, ZNF710, EFEMP1, SGMS2, PCDHGB1, RAP2C, G6PD, TMEM121B, SNX15, GANAB, NDRG1, CASC3, NME1, MEIS2, KLHL9, TMEM178B, PAX2, KIAA0040, USP2, UBA2, LANCL2, STAM, ERMP1, FGFR1, PCDHGC4, ZFP91, XXYLT1, NELFA, SLC6A1, LDLRAP1, ASH1L, ATP6AP2, FLVCR1, SOBP, PPP6R3, PALD1, ELFN1, OSBPL8, CELF6, DYNC1LI2, DSN1, HAPLN1, TRIQK, NAGS, ORAI2, MMP14, ZC3H10, PCDHGB7, PTH1R, KIRREL1, FAM156A, GARNL3, LMOD1, AFAP1L2, CAND1, ENC1, SLC8A2, IL6ST, HOXD1, RBMXL1, ARHGAP9, LDOC1, ANKRD12, VPS54, ARL3, RIMS1, TPM4, CORO1C, FOXC1, PREX1, GCLC, ALDH5A1, FBXW11, TLCD3A, CTNND1, ZNF322, IQGAP2, TUBB1, CNN2, GDI2, CSF2, SLC25A25, RPL17-C18orf32, DLG2, POU4F1, DDX17, TFE3, QKI, YES1, KCTD20, TGFBR1, PCDHGA7, IFIT2, PCDHGA10, PAPSS1, FAM180A, CTBP2, UBE2Q1, PTBP2, CCSER1, LHX5, CBLN2, STK3, SCN2B, SYT2, GALNT6, MRFAP1, SUMO1, NAA40, SASH1, RCE1, B3GNT9, WASF2, ADCY6, DAAM2, SYT1, AP1AR, SLC7A2, RAPH1, SV2A, EIF3J, SACM1L, CTSV, PCDHGA1, ENPEP, FAM43B, AP4E1, ADRA2B, SOCS5, CEP85L, EEF1A1, TFG, SLC39A1, C1QL1, EXD2, PFN2, CMPK1, GABPB2, SHISA5, MYRF, FKBP2, BCL2L2, STX5, APPL2, EHD2, AVL9, EIF5A, EFNA4, INSR, ZNF354A, TBC1D13, CRTAM, ELF3, ARPC5, PPP2CB, ZC3H7A, PRDM16, KMT5A, DERL2, LRRC7, PCDHGC5, PACSIN1, FURIN, DNAJB6, RB1CC1, PI4K2B, MSN, PURB, THRAP3, ZBTB35, TPI1, SOX11, BTBD3, PPP2CA, PPFIA2, TSPAN18, BEST3, ST8SIA3, PROX2, NCKAP5L, EDEM3, TMEM158, STOM, PRRX1, MMP15, FBXL2, ZNF385A, SVOP, SHISA9, AP1B1, PTBP1, CDCA8, RAVER1, GLRA2, ZC3H11A, HROB, DCBLD1, VIRMA, CKAP4, USP6, PRKCB, CNNM4, KLHL11, BCORL1, PAOX, NUP160, QPCTL, DAPK2, SRRM4, CSRNP2, IFNAR1, RBBP4, PTPRK, TFAP2A, ENPP5, PFKFB3, SLC25A36, FAF2, BCL2L1, SLC39A7, PRELID3B, NEBL, GABARAPL1, GPR161, RBMX, SGPP1, CAPN15, PGLS, GNAI3, PPP1R9B, TRAM1, SRSF2, SLC4A1, MARF1, GRM7, ATOH8, TTPAL, NHERF4, DLST, FHIP2A, SNX18, ABCD2, RAPGEF6, SH3GL1, TK2, UBFD1, SERTAD2, SGK1, RDH12, PCDHGA9, VAV3, LPGAT1, KCNMB2, SLC25A39, PCDHGA11, SLC46A1, TRIM44, PLEKHA3, TRIM56, SAMD5, DOCK8, CLCN6, CCN2, P2RX5, EYA1, NIPA2, CREB5, PDE1C, TENT5A, FBXO27, TFAP2D, SENP1, COL6A3, THNSL1, SFMBT2, NTNG1, BACH1, VKORC1, CNTNAP1, SPPL3, NUMA1, PCDHGA3, SMARCD1, PDIK1L, CRK, CMTM6, SFXN5, CDKN2AIP, HMBOX1, RAB11FIP4, KLF7, ANKEF1, FAM117B, RCL1, AKAP10, MAN1A2, MECOM, LASP1, DCLRE1A, PPP2R5D, GRM5, PTPRD, EIF4A1, CD300LB, KAT2A, SFXN2, KPNA6, SF3B4, PPFIA3, TMEM170B, SEC61B, RAB3IP, MTCL2, MEIS1, YPEL2, MYCBP2, GDI1, TXLNA, ULK3, SIRAL2, C12orf43, NNAT, RUNX1T1, SLC30A7, VEGFC, RRAGD, TNFRSF10B, MAP3K2, LAMB3, RFFL, MRC2, TRPM4, SLC41A1, SLC7A8, PCDHGB2, CYRIA, KLHL24, TCF7, PIKFYVE, ZNF436, TMEM167A, GZF1, BICC1, SOCS2, DIP2B, PCDHGA6, FSCN1, PITPNB, CLTC, TMEM184B, SYDE1, LZTS2, GCH1, NECAP2, TMEM200B, TIMM17A, STT3A, SNX30, CTTNBP2, RARB, FRS2, DNAAF9, EFHD2, MARCHF9, PEX5L, STXBP6, XPO4, ZNF740, TPD52, DUSP1, HLF, FKBP5, UNC13A, FOXL2, CDIP1, MTMR4, ARL6, ADAM12, SMIM14, VCP, ELF2, TTYH3, PCDHGC3, PCDHGA12, TNNI1, PLK3, ELOVL1, SPRN, ABHD15, DNM2, ARFIP2, B3GALNT1, RBPJ, GXYLT1, GPM6A, RAB11FIP1, PCDHGB6, FLOT2, TRPC3, COL5A3, ATOX1, LOXL4, SYNRG, MYH9, PIK3C2A, SLC30A5, COL25A1, SPOCD1, CACUL1, SEPHS2, HS2ST1, FAM13A, PCDHGA8, SGTB, B4GALT2, VAT1, SCN1A, FAM193B, AFTPH, ANKRD44, CAP1, RETREG1, TOR2A, SLC2A12, TAFA5, PWWP2B, ZNF280C, PCDHGA5, HPCAL4, EDEM1, GAPVD1, AFAP1, CLTA, KLHL42, JDP2, SIMC1, RTL6, LMBR1L, EPHA7, ACAN, CACNG4, CAMK2G, DOLPP1, PFAS, PRRT2, EMP2, KIF3C, TMOD3

Column: 41598_2023_31797_MOESM13_ESM.xls-Table_S12-Unnamed_7
Caption: from SLC8A2, which were targeted to 3710 miR targets (Supplementary Fig. S4, Supplementary Table **S12**)  Supplementary Table S12
Genes (634): LDAF1, KPNA6, FASTK, UBAP2L, FBXW11, KLF13, ARRDC4, SDC1, PI15, VPS37A, PPP1R13L, PRRT3, TBC1D8, ARFIP1, TSC1, UNC13A, SPART, LHX9, PRKX, CCDC126, KLHL17, CNOT6, ELK3, ZNF521, ZNF711, PITX1, SLC25A6, APPL1, TRAK2, EPN2, RAP2C, TMBIM6, GABRB2, NALF1, ZFYVE9, MTMR6, ATP2C1, FOXD4, E2F8, PCDHA1, EMC7, FHL5, HPRT1, MECOM, TET3, SLC6A6, RFX4, CCM2, NPEPL1, LEMD3, DDX3Y, LSM12, EIF4A2, MID1, CNOT6L, TAOK1, PCDHA12, SHCBP1, PDE7B, DDX6, RHEBL1, FOXP2, GAREM1, GOLGA6D, STK38, TRPC3, CYB561D1, ADNP, REST, FHIP1A, ROBO2, GSC, BTF3L4, HOMER1, SPOCK1, COQ10B, CARMIL1, ANKRD34A, SOCS5, GRB10, SMARCA2, IL1R1, KLF7, SEC11A, WWP1, RAP2B, ID4, SACK1D, ITSN1, HIC1, PCDHA6, AGO1, SYBU, ENPP5, RAB1A, RHOB, KLF10, SMOC1, ATG4D, GPCPD1, LGALSL, LDLR, SMCR8, FAM177B, NEUROG1, MYCN, RAB21, AFF1, ARPP19, BOD1L2, MDM4, INSIG2, WDR1, EHBP1, RNF145, NCKAP1, MFAP3L, PPP2R5A, ZMAT3, LMLN, C11orf96, SNX27, ALG2, PLAA, MRPL17, IGSF3, ARRDC3, NCKIPSD, MACIR, JAKMIP1, PDE5A, PRKAA1, RNF167, RNF11, PCDHAC2, PHF14, DENND6A, SOCS1, PMEPA1, FBXO8, TNFAIP3, FZD6, FUT9, BEND4, ARHGEF26, CSRNP3, STEAP2, LNPEP, MBNL1, ABHD17C, BARHL2, KCNA4, ZBTB11, CR2, MBD6, RBBP8, PCDHA7, FRS2, CREBL2, PLXNC1, CHD5, C2CD5, HOXA5, NCALD, DHX40, WBP2, DHRS3, IGFBP3, GPR137B, CEP55, MPPED2, DNAJC16, TNFRSF12A, CHIC1, CPEB1, PTEN, PIK3R3, MB21D2, WNT7B, LRCH1, GNAQ, SLC24A4, PTGES3, FAM114A1, FOXD4L1, MID1IP1, ADIPOR2, ANXA7, LIMCH1, DNAJA2, ARC, ARK2C, TMEM63B, ITGB8, VCF1, ST3GAL5, TENT5B, PIK3CA, WBP1L, RNF19A, SEC61A2, NBEAL1, ELL2, MEMO1, RAB13, DENND1A, WAC, SLC35D1, ZDHHC18, PIK3CB, B4GALT5, CHST1, RDH12, DTNA, ADAMTS18, PHAF1, ATXN7L1, NFIB, AGPAT5, MSI2, APOLD1, DGKE, NMT2, JAZF1, SOX4, SLC17A6, PCDHA10, PXDN, IPMK, ADRB1, DYNLL2, KALRN, MOSMO, PLCL2, ZBTB20, MDFIC, CCDC152, CASTOR1, SLC6A8, PHTF2, BMPR2, SEC63, PCGF5, KLHL3, ACBD5, SULF1, GOLGA6C, HIF1A, USP33, CSF2RB, PPP6R1, RAP1B, TSHZ3, ITPRIPL2, FXR1, PATL1, ZMYND11, FGF10, CCND1, PPFIA2, PRKACB, RAPGEF4, BAG5, FMR1, EVI5L, TGIF1, B4GALT2, TNPO2, PCDH10, KLHL20, POU3F2, MTMR10, DIRAS2, VPS4B, BMP3, FUT4, CAPRIN2, EYA1, SLC9A1, CYLD, SMAD5, PNRC1, ELOVL5, GSKIP, CDS1, SEMA4C, CHMP4B, SECISBP2L, TGFBR2, SFMBT1, EDARADD, PCDHA13, ABCD3, TRIM23, CNOT7, KIF13A, C2orf42, SEPTIN7, ZNF772, INHBB, CRCP, RBMS1, DCAF8, C3orf70, DNAAF9, PHAX, RIN2, AKAP1, DSEL, MLEC, NAALADL2, MMGT1, HS3ST5, S100PBP, MAP3K12, KLHL11, RALGPS1, TNIP1, RRAGD, UBL3, RAI2, SGK1, ABHD5, PRC1, DOCK4, ZDHHC23, HOXD1, EPHX4, ADSS2, ARHGAP11A, FAS, WRNIP1, TCIM, THBS1, RBMS3, ABR, PRR5L, TMEM64, HECTD3, ARAP2, KCNJ2, HSPA2, ZDHHC7, DBN1, DLX3, FAM76B, PPP6R3, EGR3, TBC1D25, VAPA, TXLNA, BCL3, NKX6-1, CTDSPL2, ZPLD1, CS, ZNF516, RAB18, CCND2, PCDHA5, ATG16L1, FAM43A, GULP1, HBP1, GJA1, ZFP91, GOLGA8B, MAPK6, RRAGC, RAF1, TMEM250, PKNOX1, ZBTB46, MYBL1, RNF111, EDNRB, BAMBI, MFSD6, NDFIP2, ITCH, NPTN, PPP2R5E, LBH, SYT1, RGL1, FIBIN, TENT2, SPTSSB, SUN1, KLHL28, PCDHA4, PHF13, USP12, VTI1A, GOLGA8A, FOXP1, EGF, TESK2, EOGT, PLA2G10, GABARAPL1, PSD, EXOC6B, PDIK1L, DLG5, RAB2B, NEUROD1, OTUD1, RGS21, HAVCR1, ZNF367, BTAF1, ARHGAP12, WNT10A, LCLAT1, TBK1, SLC26A4, TSPAN18, TXK, PTCHD4, SRPK2, STAM2, VSTM2B, SLC6A11, CACNA1C, ARID4B, GRIN2A, SBF2, IRX4, YTHDF2, AFTPH, RICTOR, FBXO36, DMXL2, FBXO48, POU4F1, GET3, RNF38, ZNF217, CCN2, SPATA2, ARL8A, STK39, TNFRSF1B, PON2, RAP1A, SLC49A4, HECW2, SCN1B, NUP54, RASA1, SH3D19, NPAS2, LRIG1, MYLIP, S1PR1, DNAJB1, CCNL1, SLC35F1, PCDHA11, HNRNPUL1, ZFAND5, PCDHA3, EPC2, RUNX3, SERINC3, ZER1, GFPT1, MLLT10, MAP2K3, SIN3B, PFN2, WIPF3, ZFAND6, KLHL42, FKBP15, SYT11, BRD10, SMOC2, PCDHA8, REEP3, SYNPO2, ATF2, WDR20, GLRA3, VMP1, FICD, EMSY, G3BP2, SLC31A2, ID2, ARFGEF1, MIER1, B3GALNT2, BTBD7, PHF20, KCNQ5, ROR1, UBXN2B, STX18, F3, SLC8A1, KIAA2013, TOR1B, REEP1, NDNF, MOB1B, SLC37A1, TGM3, ANO1, TUB, DCP2, TMEM196, EREG, PCDHA9, KCNK10, RAB8B, SMARCD2, HIPK3, IMPDH1, KLF12, PRICKLE2, PCDHA2, NCKAP5, SLC9A6, FBXO28, SV2A, C22orf31, CNGA3, GTF2H1, UCP3, CGN, WDR44, AEBP2, ZBTB18, DUT, MGAT5, DLX1, TIA1, R3HDM2, FGF6, GRSF1, SNX17, CLCN6, RPS6KA5, INHBA, STRN3, VPS35, SOS2, RIC3, SIRT5, GRK6, NFIA, XYLT1, NME7, PPTC7, CBLN2, ELMOD2, ADAM12, GDA, ARHGAP1, KBTBD8, GOLGA6A, MXD1, LRRC8B, BRWD3, PCBD2, VAMP3, CNTFR, RTN1, POSTN, EFR3A, CAST, STK35, PPP1R12A, HGF, MAPK1, CDH20, ARMC8, NRBP1, FOXF2, CLCN2, SRSF6, BTG1, PCDHAC1, QKI, COX8C, SNIP1, PFN1, BPTF, ABCB7, PCLAF, DKK3, CLTC, PRKAR2A, HOXA9, RAB34, PAK6, RAB33B, EMX2, SLC25A12, ETV5, MAP4K3, WDR45B, ZBTB10, CBFB, NUDT13, GMFB, MSMO1, TENT5A, CLIP4, LLGL2, ESR1, RELCH, EIF4E3, PPM1A, ATXN7, LONRF1, WNT3, PHLDA3, MED12L, AMMECR1L, CCDC6, HNRNPF, SLC2A4RG, SPTSSA, FRK, SOCS3, STAMBPL1, DIPK1A, NBEAL2, DOCK10, FRMPD2, EXOC5

Column: 41598_2023_31797_MOESM13_ESM.xls-Table_S12-Unnamed_8
Caption: from SLC8A2, which were targeted to 3710 miR targets (Supplementary Fig. S4, Supplementary Table **S12**)  Supplementary Table S12
Genes (636): ZDHHC23, NPAS2, PSD, DENND1A, DKK3, RPS6KA5, USP33, ZNF521, NUDT13, SLC25A12, LRIG1, ARHGEF26, F3, HECW2, PCDHA1, VSTM2B, SLC31A2, FGF6, EPC2, ZMAT3, SMOC1, PCDHA2, AEBP2, ZNF367, PFN1, ATXN7, IL1R1, DMXL2, ATG16L1, GOLGA8B, DTNA, SHCBP1, SERINC3, ARPP19, MBD6, CHST1, PRRT3, NDNF, PRR5L, DLG5, EGF, VTI1A, DDX6, TSHZ3, CACNA1C, PHAF1, SRSF6, RAB1A, C11orf96, NPEPL1, RNF38, PFN2, ZNF772, PCDHA4, FAM43A, MLEC, SEC11A, CNOT7, PHLDA3, KLHL11, CCND1, MFAP3L, FBXO8, ABCB7, KLHL20, HIF1A, RHOB, B4GALT5, ADAMTS18, BEND4, HPRT1, BAG5, NFIB, GRIN2A, EVI5L, WAC, NDFIP2, PPP6R1, LSM12, PPP2R5E, EIF4A2, BOD1L2, DSEL, ABR, DIRAS2, PCDHAC1, TXLNA, ACBD5, ATG4D, ETV5, SOCS1, STAM2, RAP2B, GOLGA6A, SNX17, FKBP15, ARL8A, PCDHA6, CCNL1, WDR44, GOLGA6C, CCND2, TMEM196, FGF10, RAP1B, NKX6-1, CAST, KBTBD8, PCDHA11, DOCK4, PCDH10, SPTSSA, BARHL2, LEMD3, PHF14, PCDHA3, TSPAN18, INHBA, INSIG2, KLHL28, KCNQ5, HBP1, APOLD1, SMARCD2, LLGL2, GABARAPL1, IRX4, AKAP1, PXDN, PDIK1L, EOGT, SMCR8, ARRDC3, LDLR, VAPA, LBH, MSI2, TUB, RAB21, ID4, RAB18, DGKE, MMGT1, NAALADL2, SKIDA1, C2CD5, TENT2, RAI2, TOR1B, R3HDM2, PPP1R12A, KLF12, CARMIL1, DBN1, CTDSPL2, ITSN1, HOXA5, TMEM63B, DYNLL2, ZBTB20, LHX9, STK39, SLC6A6, ABCD3, ZNF217, PRKACB, NCKAP1, REST, NFIA, FMR1, THBS1, INHBB, DLX1, HOXA9, ZNF711, SNIP1, IGSF3, PPP1R13L, SLC6A8, BMP3, KLHL42, TMEM64, ZBTB11, PRKAR2A, SOS2, TNFRSF12A, PATL1, RAB33B, PCDHA12, SLC35D1, CCDC126, DNAJB1, SDC1, CYB561D1, ARID5B, PIK3CA, FOXP1, STK38, WNT10A, RBMS3, RAB34, TESK2, DLX3, MBNL1, ROBO2, MED12L, PHTF2, TNFRSF1B, ELOVL5, RBMS1, ZBTB18, STOX2, RNF111, PRKAA1, USP12, NUP54, DNAJC16, MRPL17, SPOCK1, NME7, TGM3, DCAF8, KPNA6, VAMP3, EDNRB, MPPED2, FIBIN, PCDHA5, ARC, SYT11, WDR1, FOXD4, NCKAP5, EMC7, ZER1, SLC25A6, MDM4, HOMER1, SUN1, PRKX, HNRNPUL1, GRK6, C2orf42, DUT, AMMECR1L, RELCH, PIK3R3, CLCN2, ARAP2, SV2A, PCLAF, RNF19A, RTN1, FOXP2, CDH20, FOXF2, TBC1D8, ANXA7, ESR1, SLC6A11, EHBP1, UCP3, SRPK2, PPFIA2, DNAAF9, UBL3, SLC35F1, ANKRD34A, AFTPH, DIPK1A, CR2, SEMA4C, ELMOD2, PPTC7, MYLIP, FBXW11, KLF7, DDX3Y, FAM114A1, RIN2, SYNPO2, NEUROD1, CASTOR1, CRCP, CCDC152, HOXD1, TIA1, UBXN2B, MYBL1, ZFYVE9, RAB13, WNT7B, MTMR10, MID1, CNTFR, ZFAND5, AGO1, SOCS5, BTG1, SPTSSB, MAP4K3, MAP2K3, SOCS3, VPS35, CSRNP3, FAM76B, FZD6, GOLGA6D, MAPK1, KLHL17, ZFP91, PCGF5, TSC1, EREG, RAP2C, SYT1, BAMBI, RGL1, LRRC8B, FOXD4L1, KLHL3, ZBTB10, HSPA2, MLLT10, GOLGA8A, SFMBT1, WNT3, WRNIP1, MOSMO, MECOM, KCNJ2, WWP1, TGIF1, PPP6R3, LRCH1, POU4F1, FUT9, ADRB1, PIK3CB, PLAA, GDA, TBK1, EIF4E3, ATF2, SEC61A2, DHX40, PDE7B, FRMPD2, FBXO36, ARFIP1, NCALD, ITPRIPL2, VMP1, LONRF1, GPR137B, RNF11, ATP2C1, GNAQ, MFSD6, GET3, CLCN6, CPEB1, ST3GAL5, PCDHA13, ITCH, PTGES3, ABHD17C, GFPT1, TENT5B, SYBU, KCNA4, SMAD5, CAMSAP2, GTF2H1, RNF145, KIF13A, FRK, TNIP1, EFR3A, PTCHD4, FICD, RUNX3, RBBP8, FUT4, ZNF516, STEAP2, FBXO48, EYA1, ANO1, EMX2, DENND6A, GRB10, CSF2RB, PPM1A, C22orf31, SLC9A6, MYCN, FASTK, NCKIPSD, SLC17A6, BRD10, HAVCR1, WIPF3, RFX4, TMBIM6, TAOK1, GAREM1, HIC1, MACIR, B3GALNT2, PCDHA7, SLC49A4, STK35, ARRDC4, TXK, CNGA3, PCBD2, PAK6, SLC26A4, ZDHHC18, KCNK10, APPL1, KLF10, ZPLD1, PI15, FAS, ID2, ZBTB46, MXD1, VCF1, NBEAL2, SIRT5, RHEBL1, CHMP4B, RRAGC, CNOT6L, SLC9A1, RRAGD, C3orf70, GABRB2, CCM2, G3BP2, EPHX4, SPART, NMT2, FAM177B, SMARCA2, NRBP1, JAZF1, PHF20, RIC3, MB21D2, CLIP4, NALF1, KIAA2013, PLCL2, BMPR2, ITGB8, SOX4, STAMBPL1, LNPEP, CHIC1, MEMO1, JAKMIP1, ARHGAP11A, PKNOX1, LGALSL, REEP1, LDAF1, ADAM12, EIF4G2, CLTC, TENT5A, BCL3, HS3ST5, RAP1A, CEP55, FHIP1A, UNC13A, DOCK10, REEP3, WBP1L, WDR20, PCDHA8, SCN1B, GMFB, ARHGAP12, RASA1, VPS4B, AFF1, CBFB, LMLN, GLRA3, CS, S1PR1, NEUROG1, SLC37A1, UBAP2L, SEPTIN7, CCDC6, SGK1, STRN3, BRWD3, ELK3, COX8C, ENPP5, ABHD5, TRIM23, ELL2, EPN2, LCLAT1, ARMC8, CAPRIN2, ADNP, ALG2, ARK2C, MAPK6, EGR3, FHL5, SH3D19, S100PBP, GSKIP, IMPDH1, FRS2, BPTF, RAB8B, PLXNC1, PHF13, E2F8, IGFBP3, NPTN, PNRC1, PTEN, PPP2R5A, YTHDF2, FXR1, TRPC3, RALGPS1, PRC1, BTF3L4, TCIM, EXOC6B, ADIPOR2, POU3F2, POSTN, ROR1, TBC1D25, HNRNPF, CDS1, ZMYND11, TMEM250, DCP2, RAB2B, ARFGEF1, SLC24A4, MDFIC, STX18, ARID4B, SIN3B, PCDHA9, PCDHA10, MGAT5, RNF167, RAPGEF4, ZFAND6, DNAJA2, MID1IP1, TRAK2, HIPK3, AGPAT5, TET3, GSC, XYLT1, ZDHHC7, CGN, FBXO28, HGF, SLC2A4RG, CCN2, PON2, PLA2G10, COQ10B, GJA1, CNOT6, SBF2, WDR45B, HECTD3, PHAX, MTMR6, ATXN7L1, EMSY, OTUD1, RDH12, GPCPD1, SEC63, PITX1, SNX27, MAP3K12, CHD5, SPATA2, GULP1, IPMK, SMOC2, WBP2, RAF1, DHRS3, SECISBP2L, NBEAL1, QKI, BTBD7, PRICKLE2, PDE5A, CREBL2, LIMCH1, SACK1D, MOB1B, TGFBR2, B4GALT2, GRSF1, MIER1, RGS21, ADSS2, PMEPA1, MSMO1, ARHGAP1, PCDHAC2, KDM6A, TNPO2, KALRN, CBLN2, TNFAIP3, CYLD, SLC8A1, EDARADD, BTAF1, VPS37A

Column: 41598_2023_31797_MOESM13_ESM.xls-Table_S12-Unnamed_9
Caption: from SLC8A2, which were targeted to 3710 miR targets (Supplementary Fig. S4, Supplementary Table **S12**)  Supplementary Table S12
Genes (462): CCDC71L, EDNRA, FOXG1, GLDC, CALCR, TMEM170B, TWF1, PPID, NKAIN2, PDCD10, CEP76, AZIN1, NR6A1, CUL2, ZBTB18, KDM3A, LCLAT1, BTBD10, WWP1, SH3RF1, FBXL14, LHX5, SH2B3, METAP2, SSR3, COL9A3, ARL15, TMEM87A, ADRA2A, LIN28B, YPEL5, RCBTB1, FBXO45, VAT1L, DNAJC13, SLC35F1, TUBGCP3, CHST1, SDAD1, MYBL2, PIGX, UBE2D3, PON2, CPNE8, ZNF382, TAF4B, HTRA3, SEPTIN7, SEMA6B, DLGAP1, TRIM23, NECAP1, KMT2C, RFTN2, HIVEP1, SOCS6, GABRB1, YWHAZ, GNAI2, FAM81A, ITGA4, NDEL1, PPP1R14C, UBE2J1, DLL4, NUS1, SIRT1, HMGB3, FOSL2, RARG, HLX, KLHL20, MTDH, ZFAND5, GOLGA4, SOX4, GOLGA1, DRC9, CCDC178, JUNB, IRX4, RPRD1A, RWDD4, RABGAP1L, STRIP1, LSM14B, TCF7, SIX1, CHST2, SOCS3, ELAVL2, ITGA6, BRD10, SRSF7, RASA1, CCNT2, TMEM229A, ABI3BP, RAD23B, PDE5A, MINPP1, PICALM, PRPF40A, LYN, LARGE1, MBTPS2, GJA1, B3GNT5, ARL4A, ADAM9, CAT, GABRA5, STAC, ARID4A, ATG5, MKRN3, CCDC117, ABHD6, PDE7A, NKX2-2, RUNX2, UBE2I, NAGPA, IDH1, SLC25A34, SNAPIN, RNF34, PHACTR2, FOXD1, TTLL7, KLF10, GMNC, ERG, TASP1, PI4K2B, TMED2, AP2A1, SETD3, GTF2H1, FAM43A, PSMD7, SMAD1, FUCA1, TMEM106B, PIP4K2B, TVP23B, P4HA2, SGK3, UBAC1, KCTD8, ELMOD2, DEXI, BEND7, INO80D, LRFN2, OMG, GALNT7, ASB3, VAPA, LHX8, MAP3K12, MBOAT1, GPR150, ANKRD17, HEPHL1, WDR44, POLE3, EED, MAML1, CNTN4, RAP2B, RNF220, EAF1, MSANTD3-TMEFF1, RFX6, ZNF608, CTHRC1, COL13A1, LRRC8D, WDR82, ZNF200, HOXB8, SLC22A5, ARL6IP6, RAB7A, GATM, RUBCNL, CAPN5, TXNDC5, CCDC43, GNG10, STX2, CA10, SEC22C, LGI1, GALR1, PABPC1L2B, DNAJC25, FGF20, TFDP1, PPTC7, RAPGEF4, PIP4K2A, DNAJC25-GNG10, VIM, PTP4A1, STK39, TMEFF1, DDIT4, CARF, MMD, TMEM181, ELOVL5, PPP3CA, EPG5, P4HA1, CSNK1A1, CAPZA1, LIN28A, CDC37L1, GLUD2, RRAD, GLCCI1, KXD1, SCN1A, PSEN2, PIGA, R3HDM1, SMAP1, ITSN1, MFSD11, RASD1, TEPSIN, JPH4, EXTL2, EVX2, GLUD1, HOXA1, MIA3, REV1, RANBP9, RAB38, TBPL1, RAB15, IRS1, RARB, PGP, SYNGR3, PCLAF, CFL2, CYB561, REEP3, PDSS1, GCLC, ERLIN1, IP6K3, JAK1, UBE2V2, FAP, CHD1, GRB10, CARS1, EPC2, CCNY, GALNT1, LRRC17, ZNF521, CSAD, RNF122, ADRA1D, ANO4, ITGA8, RAP1B, NRBF2, RTCB, ESCO1, MAP3K5, PGM3, CAMK2D, HLF, RAB22A, INSIG2, FAM110B, MICOS10, VIP, SLC41A2, AMOTL2, RTN4R, TRAPPC14, UBE2F, ABL1, UCP3, RAB32, DESI2, SNAI1, VPS26B, GNA13, CELF3, CYRIA, TBC1D10B, MAN1A2, RUMY2, CDCA7, NHLH2, ACTR3C, SCYL3, MZT1, LYSMD3, JDP2, C8orf44-SGK3, POLR3G, RUNDC3B, RHEBL1, VCF1, CELF4, ANKRA2, CAMK2N1, CAMK2N2, RAB4B, GSKIP, NEUROD1, CALB2, POP1, SLC29A3, TMCC1, NRBP1, ACVR1, TIA1, MICAL1, TMEM121, DBF4, IL1RAPL2, NR2F2, BNC1, TENT5A, LIN7C, PEX5L, ADAM22, FAM13C, DOCK7, SLC7A10, RAB23, FAM133A, GALNT3, FRZB, DCBLD1, CACHD1, SNX16, SLC35F4, SEC23A, ARF4, ATOSA, FANCF, CCNE2, IER5, SEMA3A, OXR1, PGM1, CBX2, TTC39A, ADAM19, RAB27B, ORC2, CYSLTR1, TUSC3, PFN2, MBNL3, ATP8A1, VOPP1, MBNL1, RAB8A, GATA5, NEUROD6, CFDP1, SMIM14, PHETA2, TRO, MEX3B, SLC5A11, CYYR1, TRPM7, SCAF4, BECN1, FAM91A1, TRAF3IP2, GNPDA1, CYP24A1, ZBTB11, SNX10, DOLPP1, ZFC3H1, STIM2, SKP2, SCN9A, SPHKAP, DDAH1, VKORC1L1, SEC61A2, SLC6A9, FXR1, USP48, MOV10, YTHDC1, LRMDA, EDEM3, B4GALT6, NAALADL2, PGCKA1, CALU, FKBP3, GPR75-ASB3, CPOX, PDCL, TCIM, CCNK, SLC35D3, PARP16, ACTN1, AP3S1, JAKMIP2, PTPN13, NRXN3, BCL2L11, COL25A1, THAP12, SOX9, OVOL1, YPEL2, PBRM1, ATL2, ZPBP2, PCGF3, LHX9, CHL1, CCDC148, HOXA11, ADO, GFPT2, ACTC1, KLF11, TENT2, PCGF5, ZNRF1, PPIL3, CBX3, SURF4, DGKZ, NEFM, YBX1, PAAF1, SOCS1, EPC1, C9orf72, NR4A2, BCOR, ZDHHC21, RUMY4, PCDH20, TTPA, SHOC2, LMBR1L, ELAVL4

Column: 41598_2023_31797_MOESM13_ESM.xls-Table_S12-Unnamed_10
Caption: from SLC8A2, which were targeted to 3710 miR targets (Supplementary Fig. S4, Supplementary Table **S12**)  Supplementary Table S12
Genes (461): VAPA, SHOC2, ACTN1, PPP1R14C, PICALM, LIN28A, GOLGA1, SLC35F4, NDEL1, TBPL1, PBRM1, RAP1B, ZPBP2, PTP4A1, CYP24A1, LRRC17, ADRA1D, PAAF1, EPC2, NAGPA, PIP4K2A, DLGAP1, CCNT2, YPEL2, SYNGR3, KDM3A, KXD1, HIVEP1, NKX2-2, RPRD1A, SGK3, GALNT1, GLDC, AMOTL2, EVX2, RAB7A, ERLIN1, FBXL14, EPC1, TAF4B, CAMK2N2, GOLGA4, ADAM19, PHACTR2, HOXA11, RUBCNL, ZBTB18, CCDC43, PEX5L, TRPM7, SNAI1, BECN1, FGF20, ANKRD17, PDSS1, TBC1D10B, SH3RF1, USP48, ARID4A, CALB2, REV1, PCGF3, MYBL2, GCLC, B3GNT5, SNX10, TTLL7, SOCS3, SLC22A5, SLC29A3, RUMY4, PGM1, BCOR, DNAJC13, GLUD2, ARF4, STRIP1, RAPGEF4, LMBR1L, EDEM3, SRSF7, MSANTD3-TMEFF1, RNF122, VOPP1, ACVR1, RABGAP1L, NEUROD1, PCDH20, SOCS1, PSEN2, C9orf72, DDAH1, TRO, NR4A2, ITSN1, PPIL3, ACTR3C, NRBF2, NHLH2, BTBD10, TCF7, VAT1L, CHL1, LGI1, TRAF3IP2, PDCD10, CARS1, AZIN1, RFX6, IRS1, TENT5A, MBNL3, ZNRF1, SDAD1, ATP8A1, ZDHHC21, DLL4, ASB3, CYYR1, GATA5, CDC37L1, YPEL5, ACTC1, YBX1, ADO, ITGA8, JUNB, NUS1, NECAP1, ADAM9, KCTD8, INSIG2, CBX2, ANKRA2, DBF4, JPH4, SH2B3, SMAP1, SMAD1, RASA1, SPHKAP, SEC61A2, TVP23B, DCBLD1, RAB27B, JAK1, R3HDM1, TMCC1, CSAD, ZNF521, SCYL3, STX2, MICAL1, DESI2, TEPSIN, CHST2, PGM3, GRB10, GJA1, LYSMD3, COL25A1, SCN9A, AP2A1, STK39, ANO4, SSR3, GNPDA1, SETD3, CUL2, FANCF, ARL6IP6, COL9A3, NR6A1, RAB8A, IDH1, EAF1, OVOL1, FAM91A1, CCDC71L, LRMDA, TRIM23, MMD, ITGA4, YWHAZ, CAPN5, MAP3K5, TWF1, FBXO45, FAM81A, ADAM22, LCLAT1, P4HA2, CEP76, THAP12, SEPTIN7, AP3S1, SEC22C, RAB23, TASP1, SEMA3A, VIP, NKAIN2, WWP1, LYN, UBE2D3, JDP2, CCDC148, ZBTB11, OXR1, SNX16, TMEM181, GALNT7, LRFN2, METAP2, SLC7A10, RRAD, ERG, PPTC7, NRBP1, WDR82, RARG, CHD1, RARB, NRXN3, SLC25A34, PIGA, ELAVL4, CTHRC1, CAT, HOXB8, PPP3CA, DOCK7, POP1, FRZB, MFSD11, HTRA3, TMEM170B, KLF10, VPS26B, MBNL1, LIN7C, NR2F2, SEC23A, ELAVL2, UBE2V2, STAC, DOLPP1, ABL1, GALR1, MZT1, RAB32, WDR44, GPR75-ASB3, RAB4B, DGKZ, INO80D, MEX3B, GABRB1, POLR3G, CCDC178, PPID, RUNX2, CCDC117, NEFM, SEMA6B, CYB561, EED, DDIT4, ZNF382, HEPHL1, PHETA2, TXNDC5, ZFAND5, EDNRA, HMGB3, ZNF608, HLF, TMEM87A, RNF34, PIGX, ABI3BP, MOV10, ESCO1, ELMOD2, CALCR, BCL2L11, GNA13, B4GALT6, TTC39A, CYRIA, IRX4, CCNK, CNTN4, SKP2, FOXD1, LHX8, IER5, SLC5A11, CA10, GALNT3, LHX5, ADRA2A, SCAF4, MBTPS2, RNF220, SOX9, PARP16, CYSLTR1, RAD23B, LSM14B, RANBP9, SMIM14, RASD1, CACHD1, CHST1, LRRC8D, CDCA7, CAPZA1, HOXA1, CFL2, SIX1, CAMK2D, TCIM, VCF1, PGCKA1, UBE2I, SLC35D3, ATL2, SURF4, DEXI, TUSC3, PSMD7, UBAC1, SNAPIN, TMED2, COL13A1, PIP4K2B, EPG5, RWDD4, TUBGCP3, GTF2H1, RAB38, PCLAF, ARL4A, ZFC3H1, FAM13C, IP6K3, JAKMIP2, NEUROD6, IL1RAPL2, P4HA1, ARL15, PABPC1L2B, FAM110B, CSNK1A1, ATG5, KLF11, CFDP1, RTN4R, GFPT2, DNAJC25-GNG10, FKBP3, PTPN13, LARGE1, CELF3, GABRA5, KLHL20, GLUD1, SLC6A9, CBX3, SCN1A, GNAI2, PGP, PCGF5, TMEM121, TTPA, PDE5A, GLCCI1, MAN1A2, BNC1, ATOSA, NAALADL2, GSKIP, PFN2, ITGA6, LIN28B, CARF, FAP, PDCL, TMEFF1, CELF4, TENT2, VIM, CPNE8, UBE2F, CAMK2N1, MBOAT1, STIM2, CCNE2, POLE3, FOXG1, MTDH, PON2, GMNC, DRC9, RFTN2, CALU, FAM43A, CCNY, PRPF40A, MIA3, FOSL2, RCBTB1, MAML1, SOX4, RUNDC3B, DNAJC25, FUCA1, ORC2, EXTL2, ZNF200, TRAPPC14, ABHD6, RHEBL1, MKRN3, SOCS6, SIRT1, KMT2C, TIA1, GPR150, FXR1, HLX, SLC35F1, BEND7, MICOS10, RAP2B, RAB15, VKORC1L1, RTCB, PDE7A, PI4K2B, REEP3, MAP3K12, TMEM106B, YTHDC1, SLC41A2, UCP3, RUMY2, RAB22A, MINPP1, GNG10, UBE2J1, GATM, LHX9, TFDP1, OMG, TMEM229A, C8orf44-SGK3, FAM133A, BRD10, ELOVL5
